Paper: PMC11388218
Gene lists read by software from the paper's tables and supplementary files (Rummagene). Names were converted to human gene symbols, whatever the organism studied; row order is not kept.

Column: jtd-16-08-4957.nxml-Table_1-Gene_symbol
Genes (19): SCD, VEGFA, ADTRP, IL33R, EDN1, RPS4Y1, EIF1AY, TDRD3, PRSS33, IRAK3, SPARC, HDDC2, NLRP3, CLC, MYO5A, FFAR3, PPIC, SUCLG2, IL18R1
